Paper: PMC12590140
Gene lists read by software from the paper's tables and supplementary files (Rummagene). Names were converted to human gene symbols, whatever the organism studied; row order is not kept.

Column: main.nxml-Table_4-Biomarker
Genes (10): CXCL9, MSC, COL10A1, ANGPT2, CCR6, TNFRSF4, EPHB6, FGF10, IFNG, PDGFRA

Column: mmc2.csv--Unnamed_1
Genes (769): KLK3, FCGR2B, FLRT2, MMP12, IRF8, SMAD2, CEBPB, TRIM39, STAT5A, GZMA, MAP3K4, TRIM9, MMP1, HPGDS, LPL, S100A8, TUBB, NECTIN1, RNASE2, GATA1, CCL4, CDH5, CDH2, CNKSR1, LDLR, PPIA, MAPK13, IFNA2, GEM, PCLAF, CD180, RIPK2, PDE4A, MAFF, LTB4R, CCL15, LTA4H, PHLDA2, SAP130, NFIL3, FOSB, TREM1, STING1, HDAC6, PPARG, PGGT1B, APOE, IL1R1, CD1C, FCER1A, PRG2, EIF4EBP2, MAP3K14, C1QB, CD99, COL3A1, CLEC1B, CCR4, PROK2, MTMR14, CCL23, CLEC5A, TNFRSF11A, TRAF6, TNFRSF1B, BTG2, CD274, CCR8, PFDN6, IL3RA, RASAL1, C5, LST1, CXCL3, COL15A1, IL27, CX3CR1, CCL3L1, ADAMTS17, CTNNB1, ZFP92, GK5, OSM, MSH2, CTSL, CX3CL1, IL23A, HAVCR2, EN1, CXCR1, IFIT1, FGFR1, PELI1, MYH4, ISG15, SERPINE1, GSN, CD70, FSCN1, NDUFA7, ITGAL, ZKSCAN5, MOB3C, MCM5, IL1R2, STAT3, MARCKSL1, ITGA4, RUNX2, IL15, CXCR6, IGF2, HDAC5, SEMA4B, GADD45B, COL4A2, MAPK14, DDR2, CLC, ID2, MYOD1, CCL1, CD84, FOSL1, EGR3, DUSP2, CDH4, S100A11, ARHGEF28, HLA-DMB, SDHA, KLRK1, TM7SF3, PTPRC, CD40, OSCAR, TLR4, H1-2, CLIC4, PSMB8, KRABD3, KLF4, MAP2K3, COL12A1, ELANE, RETNLB, IL1RAP, CCR7, FN1, CYBB, STAB1, ADAMTS14, CD247, FCER2, CETP, FCGR3A, NOX4, ID3, CXCL12, VCAM1, BCL6, EPX, TGM2, TLR9, PDGFB, COASY, MAP2K1, IRF5, FYN, ADORA2A, TNFAIP8, TNFRSF14, POLR1F, ROS1, CXCL8, CCL24, GTF2H2, TLR6, IL5RA, CLEC9A, ANGPT2, ADAMTS2, H2AC18, STAT1, ANGPT1, BTK, CD28, FPR1, FBXL7, TOP2A, IL21R, LOXL2, RBP1, HMGB1, TGFB1, CD34, ALCAM, NLRP3, IDO1, ENPEP, CSTB, NECTIN2, EIF2B4, LRP5, PIM2, CD83, ADAM8, HDC, TNF, CXCL9, HLA-DQA1, ERCC3, GCH1, NFKBIA, PTGDS, NDC80, CD36, FLT1, MAPK12, MAPK11, CAMP, CRABP2, CD1A, CSF2RA, NR4A2, AREG, KALRN, ZC3H14, SAA1, SERINC2, CLDN1, LTA, MALT1, PRDX3, TIGIT, ABCC8, TLR10, NOD2, BIRC3, HLA-DMA, COG7, ICOSLG, RASGRF2, HPRT1, RIN2, CCL17, RGS1, COL1A2, NFKB1, CLEC7A, THBD, MAFB, KLF10, IL4R, TRAF1, MERTK, XCR1, CSF2, AIF1, C3AR1, CD68, C4A, PDZK1IP1, VAV2, IL2, TTK, NFKBIZ, ALAS1, TPSAB1, FUT4, IL9, ANOS1, PTGER2, HNF1B, IKBKE, TNFAIP6, MARCO, SELE, SMARCD3, CCL5, TLR3, CCL3, ZNF143, WAS, PLAUR, HES1, FCF1, ALOX15, GUSB, CEACAM8, C1QC, ITGAM, ITGB7, CXCL10, HLA-DRB3, INSIG1, AOAH, PTGS1, SERPINE3, NFATC2, IL15RA, CTTNBP2, SELL, IL13, NMB, RHOJ, CD40LG, ICAM1, ZNF77, ZNF346, IDO2, NFATC1, CCN1, HLA-DPB1, PBX3, FPR3, EGR2, KIF20A, TNFSF9, BATF3, SMAD7, SELPLG, PTPRK, TNFRSF9, AGK, COL11A1, SPRY2, SCIN, YES1, CYP1B1, DUSP1, VAMP2, CCL25, IL1B, SGPP1, DUSP6, CCL28, SMAD1, BIRC2, TRAF2, AMMECR1L, TIMD4, GLG1, ETS1, STAT4, F11R, MX2, ABCF1, PRPF38A, NOX1, CTSS, TXNDC16, ACOX1, COL14A1, SIGLEC1, ACOD1, PTX3, KITLG, PROS1, FAS, PTGS2, NR1H3, FABP4, LAT, CEBPD, TLR1, NGF, IL6R, CC2D1B, MSC, IL12B, ACAD10, PSME2, CD276, CD80, PRG3, GATA2, SPTBN1, SELP, C5AR1, CCL20, CXCL11, COL10A1, LTB4R2, STAT6, JUN, CXCR5, CXCL5, SFRP4, NRIP3, CASP5, TGFA, CD38, IER3, ADAMTS4, PBX1, RAPGEF4, JAML, S100A9, CD47, PTAFR, CCR9, FCGR1A, SOCS1, DNAJC14, ID1, VEGFA, CNN2, FEM1C, B4GALT4, NAMPT, HIF1A, MMP13, GRN, CREM, P2RX1, NR4A1, EGF, ACLY, TUBA4A, IL17RA, TSPAN8, CCR3, ADAMTS9, DDX50, CCL7, IKZF1, NOS2, ENPP2, MOK, FZD9, TRAFD1, CCL16, ACOT11, SEMA6D, IL18R1, ENC1, CD244, TNFRSF8, IL10RA, CCRL2, DPP4, HES4, SOCS2, CXCL6, CXCL14, LAG3, CSF1R, TLR2, PTGDR, TNFAIP3, FASN, CD151, CMA1, CRIP1, SYK, CD74, ADAMTS12, IL10, SOCS3, HBEGF, C1QA, MX1, SERPINB6, BID, SERPINB7, MAP2K4, IL1A, RAB20, LIPA, TFCP2, TNFRSF1A, MET, CASP7, AKAP13, PGLYRP1, RAF1, ADAMTS3, TNFRSF4, SIRPA, TYROBP, ALOX5AP, CCR6, ATF3, CCL22, CD1B, VAV1, FLT3, CXCL1, CCR2, VASP, JAG1, CXCR2, FGF7, IRF7, IRF3, NKG7, BIRC5, TEP1, MYC, CSF1, GPR65, HIVEP1, IL5, CD14, CCL19, SEMA5A, TNFSF4, STK17A, SLC16A6, TERF2IP, INSR, IL4I1, TSPAN7, C3, TLR7, PF4, PTGDR2, CEBPA, YAP1, G6PD, HAVCR1, ELOVL6, PDCD1, OLR1, NCOR1, TLK2, RAB3D, LAMP3, CCL14, RGL1, SP4, ADAM19, CBR1, VTCN1, ZNF148, TREM2, SPHK1, HLA-DQB1, MRC1, SQSTM1, LIF, CD27, FGF2, VRK2, ITGAX, PRRX1, ZMPSTE24, TNFSF10, USP18, BATF, ADAMTS1, FZD4, CCL13, IFNG, NCF2, CASP1, HSPG2, MMP10, ELL2, SEMA4A, SERPINB9, TGFBR3, TLR8, VSIR, MS4A1, GOLIM4, NOD1, ZNRF2, FADD, HOXD4, HGF, HLA-DOB, CDH11, BMP6, LAT2, MMP19, RGS6, IL6, EDC3, STAT5B, ANXA4, POLR2A, CCN2, FURIN, ADGRE1, TNFRSF12A, IRF2, FCN1, LRP6, TAP1, COL4A1, HDAC3, ADGRE5, KIT, CD69, PDGFRA, PIK3CG, ERG, RICTOR, PRKCI, FGF18, PRDX1, TUBA1A, PSMB9, MAP2K2, JAK3, PRKCA, TNC, IL3, IL4, SERPINB2, MPEG1, CYSLTR1, EPHB6, GPATCH3, SESN1, RND3, IFNGR1, TAP2, ITGA5, TMUB2, HIP1R, IL1RN, IL18, CTSD, CTSA, CXCL16, IFNAR1, CCL26, S100A4, CCL8, ADCYAP1R1, GNAI3, IFNB1, CTSG, CXCL2, DHX16, IL27RA, CNOT4, VWA5A, IL12A, ITGB1, RHOC, CCR1, MMP9, BMP8A, NOX3, ERCC1, CCL27, CDH13, NR2F6, MYD88, SKIL, TREX1, PDGFA, ARG1, PYCARD, HPGD, CALR, DAGLB, ANXA1, BTLA, CCL11, CEACAM1, CD44, DES, RNASE3, DAXX, FCGR2A, HRAS, CD209, PTPRB, CDKN1A, IFNAR2, PLAU, FCAR, ADORA3, LAPTM5, ACOT1, NFYC, IL25, RGS16, FGF10, LAMB2, CCL2, GPR183, TEK, IL33, LAMB3, USP39, MIF, MRPS5, CYP3A4, BCL10, CTLA4, RAD51, CD1E, CXCL13, CAV1, CSF3, VEGFC, HLA-DPA1, GATA3, LTB, FLNB, IRF4, ARF6, SIGLEC5, NUBP1, IL22, ITGB2, FZD6, CD86, CXCR3, RHOG, CYTIP, S1PR1, CCL21, PDCD1LG2, TLR5, COL17A1, S100A10, CDH1, HLA-DRA, ALOX5, CASP10, CNOT10, EMP1, EDN1, FPR2, SKI, CSF3R, BCL2, SF3A3, CXCR4, TBP, KCNAB1, MMP8, IRF1, CCL18, DHRS3, CCR5, NOL7, CDC20, ICOS, ARHGEF6, FAF1, TIMP3, DNAJB6, PTPN14, KIAA1671, CPA3, TAPBP, GATA6, NFKBIE, LGALS3, MPO, IGF1, MAN2B1, MS4A2, IL33R, CD163, TXN, MRC2, CEBPG, FBP1, CCNB2, ARMC1
